Paper: PMC11979968
Gene lists read by software from the paper's tables and supplementary files (Rummagene). Names were converted to human gene symbols, whatever the organism studied; row order is not kept.

Column: CNS-31-e70383.nxml-TABLE_3-Gene_symbol
Genes (7): HTR1B HTR3A HTR7 MAOB HTR1A HTR2A SLC18A2
